Paper: PMC5785860 (part 1 of 4)
Gene lists read by software from the paper's tables and supplementary files (Rummagene). Names were converted to human gene symbols, whatever the organism studied; row order is not kept.

Column: 12014_2018_9180_MOESM2_ESM.xlsx-KinasesInTheCombinedList-23Jun2015_HGNC_Symbol
Caption: laboratory and in the USA by TCGA/CPTAC [13] (upper panel) and scatter plot of log**2**  Additional file 2: Table S2. Meta-analysis of human cancer genes. Meta-analysis data on driver genes and mutated genes in cancer provided in eight publications were downloaded, mapped to official gene symbols, and gathered in a Combined List with gene-wise annotation of the number of studies implicating the gene. The file includes a list of kinase genes retrieved from the KinBase website maintained by the Manning lab (http://kinase.com/web/current/kinbase; original publication: Manning et al. The Protein Kinase Complement of the Human Genome. Science 2002; 298:1912-34), which was used to annotate kinase genes in the Combined List. References for the eight underlying publications are given in a separate tab
Genes (156): ABL1 ABL2 ACVR1 ACVR1B ACVR2A ACVR2B AKT1 AKT2 AKT3 ALK ALPK2 ARAF ATM ATR AURKA BAZ1B BCR BMPR1A BMPR2 BRAF BRD2 BRD3 BRD4 BRSK1 BUB1B CAMK1 CASK CDC7 CDK12 CDK17 CDK4 CDK6 CDKL3 CHEK2 CSF1R CSNK1E CSNK1G1 CSNK1G3 CSNK2A1 DCLK1 DDR2 DYRK1A DYRK2 EGFR EIF2AK3 EPHA1 EPHA2 EPHA3 EPHA4 EPHA5 EPHA6 EPHA7 EPHB1 EPHB2 EPHB6 ERBB2 ERBB3 ERBB4 FES FGFR1 FGFR2 FGFR3 FGFR4 FLT3 GRK3 GSK3B IGF1R IKBKB ITK JAK1 JAK2 JAK3 KALRN KDR KIT LCK LRRK2 LYN MAP2K1 MAP2K2 MAP2K4 MAP2K7 MAP3K1 MAP3K11 MAP3K13 MAP3K3 MAP3K4 MAP4K1 MAP4K3 MAP4K4 MAP4K5 MAPK1 MAPK3 MAPK8 MARK2 MARK3 MAST2 MATK MET MTOR MYO3A NEK1 NEK8 NEK9 NRBP2 NRK NTRK1 NTRK2 NTRK3 PAN3 PDGFRA PDGFRB PIM1 PIM2 PKN2 PLK1 PLK2 PRKCD PRKCE PRKCI PRKCZ PSKH1 PXK RAF1 RET ROS1 RPS6KA3 RPS6KB1 SGK1 SIK3 SLK SMG1 SPEG SRC STK11 STK16 STK32B STK38 STK4 SYK TAF1 TAF1L TAOK1 TAOK2 TEK TGFBR2 TNIK TNNI3K TRIM24 TRIM33 TRIO TRPM7 TRRAP TTK WHR1 WNK1

Column: 12014_2018_9180_MOESM2_ESM.xlsx-Rubio-Perez_Drivers-Mutational_drivers
Genes (458): ABL2 ACACA ACAD8 ACO1 ACSL3 ACSL6 ACTB ACTG1 ACTG2 ACVR1B ACVR2A ADAM10 ADCY1 ADGRL2 AFDN AFF4 AGO3 AHCTF1 AHNAK AHR AKAP9 AKT1 ALK AMER1 ANK3 APAF1 APC AQR ARAP3 ARFGAP1 ARFGAP3 ARFGEF1 ARFGEF2 ARHGAP26 ARHGAP29 ARHGAP35 ARHGEF2 ARHGEF6 ARID1A ARID1B ARID2 ARID4A ARID4B ARID5B ASH1L ASPM ASXL1 ATF1 ATIC ATM ATP6AP2 ATR ATRX AXIN1 AXIN2 B2M BAP1 BAZ2B BCL11A BCLAF1 BCOR BLM BMAL1 BMPR2 BNC2 BPTF BRAF BRCA1 BRCA2 BRWD1 CAD CAPN7 CARM1 CASP1 CASP8 CAST CAT CBFB CCAR1 CCND1 CCT5 CDC27 CDC73 CDH1 CDK12 CDK4 CDKN1A CDKN1B CDKN2A CEBPA CEP290 CHD1L CHD3 CHD4 CHD6 CHD8 CHD9 CHEK2 CIC CIITA CLASP2 CLCC1 CLOCK CLSPN CLTC CNOT1 CNOT3 CNOT4 CNTNAP1 COL1A1 COPS2 CREBBP CRNKL1 CRTC3 CSDE1 CSNK1G3 CSNK2A1 CTCF CTNNB1 CTNND1 CTTN CUL1 CUL2 CUL3 CUX1 CYLD CYTH4 DDX3X DDX5 DEPDC1B DHX15 DHX35 DHX9 DICER1 DIS3 DLG1 DNMT3A EEF1A1 EEF1B2 EFTUD2 EGFR EIF1AX EIF2AK3 EIF4A2 EIF4G1 EIF4G3 ELF1 ELF3 ELF4 EP300 EPC1 EPHA1 EPHA2 EPHA4 EPHB2 ERBB2 ERBB3 ERBIN ERCC2 EZH2 F8 FAF1 FANCI FAS FAT1 FAT2 FBXO11 FBXW7 FCRL4 FGFR1 FGFR2 FGFR3 FIP1L1 FKBP5 FLT3 FMR1 FN1 FOXA1 FOXA2 FOXP1 FRG1 FUBP1 FUS FXR1 G3BP1 G3BP2 GATA3 GNA11 GNAI1 GNAS GNG2 GOLGA5 GPS2 GPSM2 HCFC1 HDAC3 HDAC9 HGF HLA-A HLA-B HLF HNF1A HNRNPDL HRAS HSP90AA1 HSP90AB1 HSPA8 IDH1 IDH2 ING1 INPP4A INPPL1 IREB2 IRF2 IRF6 IRF7 IRS2 ITGA9 ITSN1 JMY KALRN KAT6B KDM5C KDM6A KDR KEAP1 KIT KLF4 KLF6 KMT2A KMT2C KRAS LAMA2 LCP1 LDHA LIMA1 LNPEP LRP6 LRPPRC MACF1 MAGI2 MAP2K1 MAP2K4 MAP3K1 MAP3K11 MAP3K4 MAP4K1 MAP4K3 MAT2A MAX MCM3 MCM8 MECOM MED12 MED17 MED23 MED24 MEF2C MEN1 MET MFNG MGA MGMT MLH1 MLH3 MMP2 MNDA MRTFA MSR1 MTOR MUC20 MYB MYC MYCN MYD88 MYH10 MYH11 MYH14 MYH9 NAP1L1 NCF2 NCK1 NCKAP1 NCOR1 NCOR2 NDRG1 NEDD4L NF1 NF2 NFATC4 NFE2L2 NKX3-1 NOTCH1 NOTCH2 NPM1 NR2F2 NR4A2 NRAS NSD1 NSD2 NSD3 NTN4 NTRK2 NUP107 NUP93 NUP98 NUTM1 PABPC1 PABPC3 PAX5 PBRM1 PCBP1 PCDH18 PCSK5 PCSK6 PER1 PGR PHF6 PIK3C2B PIK3CA PIK3CB PIK3R1 PIK3R3 PIP5K1A PLCB1 PLCG1 PLXNA1 PLXNB2 POLR2B POM121 PPM1D PPP2R1A PPP2R5A PPP2R5C PPP6C PRKAR1A PRKCZ PRPF8 PRRX1 PSIP1 PSMA6 PSMD11 PSME3 PTCH1 PTEN PTGS1 PTPN11 PTPRF PTPRU RAC1 RAD21 RAD23B RASA1 RASA2 RASGRP1 RB1 RBBP7 RBM10 RBM5 RFC4 RGS3 RHEB RHOA RHOT1 ROBO2 RPGR RPL22 RPL5 RPSA2 RTN4 RUNX1 SCAI SEC24D SEC31A SETD2 SETDB1 SF3A3 SF3B1 SFPQ SH2B3 SHMT1 SIN3A SMAD2 SMAD4 SMARCA1 SMARCA4 SMARCB1 SMC1A SMO SMURF2 SOS1 SOS2 SOX17 SOX9 SPOP SPRR3 SPTAN1 SRGAP1 SRGAP3 STAG1 STAG2 STARD13 STIP1 STK11 STK4 SUZ12 SVEP1 SYK SYNCRIP TAF1 TAOK1 TAOK2 TBL1XR1 TBX3 TCF12 TCF4 TCF7L2 TENT5C TET2 TFDP1 TFDP2 TGFBR2 THRAP3 TJP1 TJP2 TNPO1 TNPO2 TOM1 TP53 TP53BP1 TRERF1 TRIO TRIP10 TSC1 TXNIP U2AF1 UPF3B USP6 VHL VIM WASF3 WIPF1 WNK1 WNT5A WT1 XPO1 XRN1 YBX1 YBX3 ZC3H11A ZFHX3 ZFP36L1 ZFP36L2 ZMYM2 ZNF292 ZNF638 ZNF750 ZNF814

Column: 12014_2018_9180_MOESM2_ESM.xlsx-Rubio-Perez_Drivers-CNA_drivers
Genes (29): AURKA BAP1 BRCA1 BRCA2 CCND2 CCND3 CCNE1 CDK4 CDK6 CDKN1B CDKN2A CDKN2B EGFR ERBB2 FBXW7 FGFR1 FGFR2 FGFR3 IGF1R MDM2 MDM4 MET NF1 NF2 PTEN SMARCA4 SMARCB1 STK11 TP53

Column: 12014_2018_9180_MOESM2_ESM.xlsx-Rubio-Perez_Drivers-Fusion_drivers
Genes (10): ABL1 AKT3 ALK FGFR3 KMT2A NTRK1 NTRK3 RAF1 RET ROS1

Column: 12014_2018_9180_MOESM2_ESM.xlsx-Rubio-Perez_Drivers-All_Rubio-Perez_Drivers
Genes (474): ABL1 ABL2 ACACA ACAD8 ACO1 ACSL3 ACSL6 ACTB ACTG1 ACTG2 ACVR1B ACVR2A ADAM10 ADCY1 ADGRL2 AFDN AFF4 AGO3 AHCTF1 AHNAK AHR AKAP9 AKT1 AKT3 ALK AMER1 ANK3 APAF1 APC AQR ARAP3 ARFGAP1 ARFGAP3 ARFGEF1 ARFGEF2 ARHGAP26 ARHGAP29 ARHGAP35 ARHGEF2 ARHGEF6 ARID1A ARID1B ARID2 ARID4A ARID4B ARID5B ASH1L ASPM ASXL1 ATF1 ATIC ATM ATP6AP2 ATR ATRX AURKA AXIN1 AXIN2 B2M BAP1 BAZ2B BCL11A BCLAF1 BCOR BLM BMAL1 BMPR2 BNC2 BPTF BRAF BRCA1 BRCA2 BRWD1 CAD CAPN7 CARM1 CASP1 CASP8 CAST CAT CBFB CCAR1 CCND1 CCND2 CCND3 CCNE1 CCT5 CDC27 CDC73 CDH1 CDK12 CDK4 CDK6 CDKN1A CDKN1B CDKN2A CDKN2B CEBPA CEP290 CHD1L CHD3 CHD4 CHD6 CHD8 CHD9 CHEK2 CIC CIITA CLASP2 CLCC1 CLOCK CLSPN CLTC CNOT1 CNOT3 CNOT4 CNTNAP1 COL1A1 COPS2 CREBBP CRNKL1 CRTC3 CSDE1 CSNK1G3 CSNK2A1 CTCF CTNNB1 CTNND1 CTTN CUL1 CUL2 CUL3 CUX1 CYLD CYTH4 DDX3X DDX5 DEPDC1B DHX15 DHX35 DHX9 DICER1 DIS3 DLG1 DNMT3A EEF1A1 EEF1B2 EFTUD2 EGFR EIF1AX EIF2AK3 EIF4A2 EIF4G1 EIF4G3 ELF1 ELF3 ELF4 EP300 EPC1 EPHA1 EPHA2 EPHA4 EPHB2 ERBB2 ERBB3 ERBIN ERCC2 EZH2 F8 FAF1 FANCI FAS FAT1 FAT2 FBXO11 FBXW7 FCRL4 FGFR1 FGFR2 FGFR3 FIP1L1 FKBP5 FLT3 FMR1 FN1 FOXA1 FOXA2 FOXP1 FRG1 FUBP1 FUS FXR1 G3BP1 G3BP2 GATA3 GNA11 GNAI1 GNAS GNG2 GOLGA5 GPS2 GPSM2 HCFC1 HDAC3 HDAC9 HGF HLA-A HLA-B HLF HNF1A HNRNPDL HRAS HSP90AA1 HSP90AB1 HSPA8 IDH1 IDH2 IGF1R ING1 INPP4A INPPL1 IREB2 IRF2 IRF6 IRF7 IRS2 ITGA9 ITSN1 JMY KALRN KAT6B KDM5C KDM6A KDR KEAP1 KIT KLF4 KLF6 KMT2A KMT2C KRAS LAMA2 LCP1 LDHA LIMA1 LNPEP LRP6 LRPPRC MACF1 MAGI2 MAP2K1 MAP2K4 MAP3K1 MAP3K11 MAP3K4 MAP4K1 MAP4K3 MAT2A MAX MCM3 MCM8 MDM2 MDM4 MECOM MED12 MED17 MED23 MED24 MEF2C MEN1 MET MFNG MGA MGMT MLH1 MLH3 MMP2 MNDA MRTFA MSR1 MTOR MUC20 MYB MYC MYCN MYD88 MYH10 MYH11 MYH14 MYH9 NAP1L1 NCF2 NCK1 NCKAP1 NCOR1 NCOR2 NDRG1 NEDD4L NF1 NF2 NFATC4 NFE2L2 NKX3-1 NOTCH1 NOTCH2 NPM1 NR2F2 NR4A2 NRAS NSD1 NSD2 NSD3 NTN4 NTRK1 NTRK2 NTRK3 NUP107 NUP93 NUP98 NUTM1 PABPC1 PABPC3 PAX5 PBRM1 PCBP1 PCDH18 PCSK5 PCSK6 PER1 PGR PHF6 PIK3C2B PIK3CA PIK3CB PIK3R1 PIK3R3 PIP5K1A PLCB1 PLCG1 PLXNA1 PLXNB2 POLR2B POM121 PPM1D PPP2R1A PPP2R5A PPP2R5C PPP6C PRKAR1A PRKCZ PRPF8 PRRX1 PSIP1 PSMA6 PSMD11 PSME3 PTCH1 PTEN PTGS1 PTPN11 PTPRF PTPRU RAC1 RAD21 RAD23B RAF1 RASA1 RASA2 RASGRP1 RB1 RBBP7 RBM10 RBM5 RET RFC4 RGS3 RHEB RHOA RHOT1 ROBO2 ROS1 RPGR RPL22 RPL5 RPSA2 RTN4 RUNX1 SCAI SEC24D SEC31A SETD2 SETDB1 SF3A3 SF3B1 SFPQ SH2B3 SHMT1 SIN3A SMAD2 SMAD4 SMARCA1 SMARCA4 SMARCB1 SMC1A SMO SMURF2 SOS1 SOS2 SOX17 SOX9 SPOP SPRR3 SPTAN1 SRGAP1 SRGAP3 STAG1 STAG2 STARD13 STIP1 STK11 STK4 SUZ12 SVEP1 SYK SYNCRIP TAF1 TAOK1 TAOK2 TBL1XR1 TBX3 TCF12 TCF4 TCF7L2 TENT5C TET2 TFDP1 TFDP2 TGFBR2 THRAP3 TJP1 TJP2 TNPO1 TNPO2 TOM1 TP53 TP53BP1 TRERF1 TRIO TRIP10 TSC1 TXNIP U2AF1 UPF3B USP6 VHL VIM WASF3 WIPF1 WNK1 WNT5A WT1 XPO1 XRN1 YBX1 YBX3 ZC3H11A ZFHX3 ZFP36L1 ZFP36L2 ZMYM2 ZNF292 ZNF638 ZNF750 ZNF814

Column: 12014_2018_9180_MOESM2_ESM.xlsx-Rubio-Perez_Drivers-23Jun2015_HGNC_Symbol
Genes (475): ABL1 ABL2 ACACA ACAD8 ACO1 ACSL3 ACSL6 ACTB ACTG1 ACTG2 ACVR1B ACVR2A ADAM10 ADCY1 ADGRL2 AFDN AFF4 AGO3 AHCTF1 AHNAK AHR AKAP9 AKT1 AKT3 ALK AMER1 ANK3 APAF1 APC AQR ARAP3 ARFGAP1 ARFGAP3 ARFGEF1 ARFGEF2 ARHGAP26 ARHGAP29 ARHGAP35 ARHGEF2 ARHGEF6 ARID1A ARID1B ARID2 ARID4A ARID4B ARID5B ASH1L ASPM ASXL1 ATF1 ATIC ATM ATP6AP2 ATR ATRX AURKA AXIN1 AXIN2 B2M BAP1 BAZ2B BCL11A BCLAF1 BCOR BLM BMAL1 BMPR2 BNC2 BPTF BRAF BRCA1 BRCA2 BRWD1 CAD CAPN7 CARM1 CASP1 CASP8 CAST CAT CBFB CCAR1 CCND1 CCND2 CCND3 CCNE1 CCT5 CDC27 CDC73 CDH1 CDK12 CDK4 CDK6 CDKN1A CDKN1B CDKN2A CDKN2B CEBPA CEP290 CHD1L CHD3 CHD4 CHD6 CHD8 CHD9 CHEK2 CIC CIITA CLASP2 CLCC1 CLOCK CLSPN CLTC CNOT1 CNOT3 CNOT4 CNTNAP1 COL1A1 COPS2 CREBBP CRNKL1 CRTC3 CSDE1 CSNK1G3 CSNK2A1 CTCF CTNNB1 CTNND1 CTTN CUL1 CUL2 CUL3 CUX1 CYLD CYTH4 DDX3X DDX5 DEPDC1B DHX15 DHX35 DHX9 DICER1 DIS3 DLG1 DNMT3A EEF1A1 EEF1B2 EFTUD2 EGFR EIF1AX EIF2AK3 EIF4A2 EIF4G1 EIF4G3 ELF1 ELF3 ELF4 EP300 EPC1 EPHA1 EPHA2 EPHA4 EPHB2 ERBB2 ERBB3 ERBIN ERCC2 EZH2 F8 FAF1 FANCI FAS FAT1 FAT2 FBXO11 FBXW7 FCRL4 FGFR1 FGFR2 FGFR3 FIP1L1 FKBP5 FLT3 FMR1 FN1 FOXA1 FOXA2 FOXP1 FRG1 FUBP1 FUS FXR1 G3BP1 G3BP2 GATA3 GNA11 GNAI1 GNAS GNG2 GOLGA5 GPS2 GPSM2 HCFC1 HDAC3 HDAC9 HGF HLA-A HLA-B HLF HNF1A HNRNPDL HRAS HSP90AA1 HSP90AB1 HSPA8 IDH1 IDH2 IGF1R ING1 INPP4A INPPL1 IREB2 IRF2 IRF6 IRF7 IRS2 ITGA9 ITSN1 JMY KALRN KAT6B KDM5C KDM6A KDR KEAP1 KIT KLF4 KLF6 KMT2A KMT2C KMT2D KRAS LAMA2 LCP1 LDHA LIMA1 LNPEP LRP6 LRPPRC MACF1 MAGI2 MAP2K1 MAP2K4 MAP3K1 MAP3K11 MAP3K4 MAP4K1 MAP4K3 MAT2A MAX MCM3 MCM8 MDM2 MDM4 MECOM MED12 MED17 MED23 MED24 MEF2C MEN1 MET MFNG MGA MGMT MLH1 MLH3 MMP2 MNDA MRTFA MSR1 MTOR MUC20 MYB MYC MYCN MYD88 MYH10 MYH11 MYH14 MYH9 NAP1L1 NCF2 NCK1 NCKAP1 NCOR1 NCOR2 NDRG1 NEDD4L NF1 NF2 NFATC4 NFE2L2 NKX3-1 NOTCH1 NOTCH2 NPM1 NR2F2 NR4A2 NRAS NSD1 NSD2 NSD3 NTN4 NTRK1 NTRK2 NTRK3 NUP107 NUP93 NUP98 NUTM1 PABPC1 PABPC3 PAX5 PBRM1 PCBP1 PCDH18 PCSK5 PCSK6 PER1 PGR PHF6 PIK3C2B PIK3CA PIK3CB PIK3R1 PIK3R3 PIP5K1A PLCB1 PLCG1 PLXNA1 PLXNB2 POLR2B POM121 PPM1D PPP2R1A PPP2R5A PPP2R5C PPP6C PRKAR1A PRKCZ PRPF8 PRRX1 PSIP1 PSMA6 PSMD11 PSME3 PTCH1 PTEN PTGS1 PTPN11 PTPRF PTPRU RAC1 RAD21 RAD23B RAF1 RASA1 RASA2 RASGRP1 RB1 RBBP7 RBM10 RBM5 RET RFC4 RGS3 RHEB RHOA RHOT1 ROBO2 ROS1 RPGR RPL22 RPL5 RPSA2 RTN4 RUNX1 SCAI SEC24D SEC31A SETD2 SETDB1 SF3A3 SF3B1 SFPQ SH2B3 SHMT1 SIN3A SMAD2 SMAD4 SMARCA1 SMARCA4 SMARCB1 SMC1A SMO SMURF2 SOS1 SOS2 SOX17 SOX9 SPOP SPRR3 SPTAN1 SRGAP1 SRGAP3 STAG1 STAG2 STARD13 STIP1 STK11 STK4 SUZ12 SVEP1 SYK SYNCRIP TAF1 TAOK1 TAOK2 TBL1XR1 TBX3 TCF12 TCF4 TCF7L2 TENT5C TET2 TFDP1 TFDP2 TGFBR2 THRAP3 TJP1 TJP2 TNPO1 TNPO2 TOM1 TP53 TP53BP1 TRERF1 TRIO TRIP10 TSC1 TXNIP U2AF1 UPF3B USP6 VHL VIM WASF3 WIPF1 WNK1 WNT5A WT1 XPO1 XRN1 YBX1 YBX3 ZC3H11A ZFHX3 ZFP36L1 ZFP36L2 ZMYM2 ZNF292 ZNF638 ZNF750 ZNF814

Column: 12014_2018_9180_MOESM2_ESM.xlsx-Vogelstein_Drivers-Vogelstein_SupplTable_S2A_subtle_mutations
Genes (124): ABL1 ACVR1B AKT1 ALK AMER1 APC AR ARID1A ARID1B ARID2 ASXL1 ATM ATRX AXIN1 B2M BAP1 BCL2 BCOR BRAF BRCA1 BRCA2 CARD11 CASP8 CBL CDC73 CDH1 CDKN2A CEBPA CIC CREBBP CRLF2 CSF1R CTNNB1 CYLD DAXX DNMT1 DNMT3A EGFR EP300 ERBB2 EZH2 FBXW7 FGFR2 FGFR3 FLT3 FOXL2 FUBP1 GATA1 GATA2 GATA3 GNA11 GNAQ GNAS H3-3A H3C2 HNF1A HRAS IDH1 IDH2 JAK1 JAK2 JAK3 KDM5C KDM6A KIT KLF4 KMT2C KRAS MAP2K1 MAP3K1 MED12 MEN1 MET MLH1 MPL MSH2 MSH6 MYD88 NCOR1 NF1 NF2 NFE2L2 NOTCH1 NOTCH2 NPM1 NRAS PAX5 PBRM1 PDGFRA PHF6 PIK3CA PIK3R1 PPP2R1A PRDM1 PTCH1 PTEN PTPN11 RB1 RET RNF43 RUNX1 SETBP1 SETD2 SF3B1 SMAD2 SMAD4 SMARCA4 SMARCB1 SMO SOCS1 SOX9 SPOP SRSF2 STAG2 STK11 TET2 TNFAIP3 TP53 TRAF7 TSC1 TSHR U2AF1 VHL WT1

Column: 12014_2018_9180_MOESM2_ESM.xlsx-Vogelstein_Drivers-Vogelstein_SupplTable_S2B_amplification_homozyg_del
Genes (13): CCND1 CDKN2C IKZF1 LMO1 MAP2K4 MDM2 MDM4 MYC MYCL MYCN NCOA3 NKX2-1 SKP2

Column: 12014_2018_9180_MOESM2_ESM.xlsx-Vogelstein_Drivers-Carcinoma_Fusions_S3A_Gene1
Genes (22): BRD4 CD74 CHCHD7 CRTC1 CRTC3 FGFR1 HMGA2 LIFR MYB NDRG1 PAX8 PRCC PTPRK SDC4 SFPQ SLC34A2 SLC45A3 TFE3 TMPRSS2 TPM3 TPR VTI1A

Column: 12014_2018_9180_MOESM2_ESM.xlsx-Vogelstein_Drivers-Carcinoma_Fusions_S3A_Gene2
Genes (16): ASPSCR1 ELK4 ERG ETV1 ETV4 MAML2 NFIB NTRK1 NUTM1 PLAG1 PPARG ROS1 RSPO3 TCF7L2 TFE3 WIF1

Column: 12014_2018_9180_MOESM2_ESM.xlsx-Vogelstein_Drivers-Mesenchym_Fusions_S3B_Gene1
Genes (18): ASPSCR1 COL1A1 ETV6 EWSR1 FUS GOPC HAS2 HEY1 HMGA2 JAZF1 LPP NAB2 PAX3 PAX7 SRGAP3 SS18 TAF15 YWHAE

Column: 12014_2018_9180_MOESM2_ESM.xlsx-Vogelstein_Drivers-Mesenchym_Fusions_S3B_Gene2
Genes (34): ATF1 CREB1 CREB3L1 CREB3L2 DDIT3 ERG ETV1 ETV4 FEV FLI1 FOXO1 FUS HMGA2 LPP NCOA1 NCOA2 NFATC2 NFIB NR4A3 NTRK3 NUTM2B PDGFB PLAG1 POU5F1 RAD51B RAF1 ROS1 SS18 SSX1 SSX2 SSX4 STAT6 SUZ12 TFE3

Column: 12014_2018_9180_MOESM2_ESM.xlsx-Vogelstein_Drivers-Liquid_Fusions_S3C_Gene1
Genes (149): ABI1 ABL2 ACSL6 AFDN AFF1 AFF3 ARHGAP26 ARHGEF12 ARNT BCL10 BCL11A BCL11B BCL3 BCL6 BCL9 BCR BIRC3 CBFB CCND2 CCND3 CD274 CDK6 CDX2 CEP43 CHIC2 CIITA CLP1 CLTC DDX10 DDX6 DEK EIF4A2 ELF4 ELL ELN EPS15 FCRL4 FGFR1 FIP1L1 FNBP1 FOXO3 FOXO4 FOXP1 FSTL3 GAS7 GMPS GPHN H4C9 HIP1 HLF HOXA11 HOXA13 HOXA9 HOXC11 HOXC13 HOXD11 HOXD13 HSP90AA1 HSP90AB1 IL2 IL21R IRF4 ITK KAT6A KAT6B KDM5A KDSR KMT2A KNL1 LASP1 LCK LCP1 LMO2 LYL1 MAF MAFB MALT1 MECOM MLLT1 MLLT10 MLLT11 MLLT3 MLLT6 MNX1 MRTFA MSI2 MTCP1 MUC1 MYH11 NACA NCOA2 NFKB2 NIN NSD1 NSD2 NSD3 NUMA1 NUP214 NUP98 OLIG2 P2RY8 PAFAH1B2 PCSK7 PDCD1LG2 PDE4DIP PDGFRB PER1 PICALM PIM1 PML POU2AF1 PRDM16 PRRX1 PSIP1 RABEP1 RALGDS RANBP17 RAP1GDS1 RARA RBM15 RHOH RMI2 RPN1 RUNX1T1 SEPTIN5 SET SH3GL1 SNX29 SPECC1 SRSF3 SYK TAL1 TAL2 TCF3 TCL1A TET1 TFPT TFRC TLX1 TLX3 TNFRSF17 TOP1 TRIM24 TRIP11 TTL ZBTB16 ZMYM2 ZNF384 ZNF521

Column: 12014_2018_9180_MOESM2_ESM.xlsx-Vogelstein_Drivers-Liquid_Fusions_S3C_Gene2
Genes (137): ABI1 AFDN AFF1 AFF3 ALK ARHGAP26 ARHGEF12 BCL10 BCL11B BCL2 BCL3 BCL6 BCL9 BCR BIRC3 CBFB CCND1 CCND2 CD274 CDK6 CIITA CLP1 CREBBP CRLF2 DDX10 DDX6 DEK EIF4A2 ELL EP300 EPS15 ERG ETV6 EWSR1 FCRL4 FGFR1 FGFR3 FNBP1 FOXO3 FOXO4 GAS7 GMPS GPHN H4C9 HEY1 HIP1 HLF HOXA11 HOXA13 HOXA9 HOXC11 HOXD11 HOXD13 HSP90AA1 HSP90AB1 IKZF1 IL2 IL21R IRF4 ITK KAT6A KMT2A LCK LCP1 LMO1 LMO2 LPP LYL1 MALT1 MECOM MLLT1 MLLT10 MLLT11 MLLT3 MLLT6 MRTFA MSI2 MTCP1 MYH11 NACA NCOA2 NFKB2 NIN NSD1 NSD3 NUMA1 NUP214 NUP98 OLIG2 PAFAH1B2 PAX5 PBX1 PDCD1LG2 PDE4DIP PDGFRA PDGFRB PICALM PIM1 PML POU2AF1 PRDM16 PRRX1 RABEP1 RALGDS RANBP17 RAP1GDS1 RARA RBM15 RHOH RMI2 RPN1 RUNX1T1 SEPTIN5 SET SH3GL1 SNX29 SPECC1 SRSF3 SYK TAF15 TAL1 TAL2 TCF3 TCL1A TET1 TFE3 TFPT TFRC TLX1 TLX2 TLX3 TNFRSF17 TOP1 TRIM24 TRIP11 ZBTB16 ZMYM2

Column: 12014_2018_9180_MOESM2_ESM.xlsx-Vogelstein_Drivers-Deduced_Fusion_Drivers
Genes (10): ALK BCL2 CCND1 CREBBP CRLF2 EP300 FGFR3 LMO1 PAX5 PDGFRA

Column: 12014_2018_9180_MOESM2_ESM.xlsx-Vogelstein_Drivers-All_Vogelstein_Drivers
Genes (137): ABL1 ACVR1B AKT1 ALK AMER1 APC AR ARID1A ARID1B ARID2 ASXL1 ATM ATRX AXIN1 B2M BAP1 BCL2 BCOR BRAF BRCA1 BRCA2 CARD11 CASP8 CBL CCND1 CDC73 CDH1 CDKN2A CDKN2C CEBPA CIC CREBBP CRLF2 CSF1R CTNNB1 CYLD DAXX DNMT1 DNMT3A EGFR EP300 ERBB2 EZH2 FBXW7 FGFR2 FGFR3 FLT3 FOXL2 FUBP1 GATA1 GATA2 GATA3 GNA11 GNAQ GNAS H3-3A H3C2 HNF1A HRAS IDH1 IDH2 IKZF1 JAK1 JAK2 JAK3 KDM5C KDM6A KIT KLF4 KMT2C KRAS LMO1 MAP2K1 MAP2K4 MAP3K1 MDM2 MDM4 MED12 MEN1 MET MLH1 MPL MSH2 MSH6 MYC MYCL MYCN MYD88 NCOA3 NCOR1 NF1 NF2 NFE2L2 NKX2-1 NOTCH1 NOTCH2 NPM1 NRAS PAX5 PBRM1 PDGFRA PHF6 PIK3CA PIK3R1 PPP2R1A PRDM1 PTCH1 PTEN PTPN11 RB1 RET RNF43 RUNX1 SETBP1 SETD2 SF3B1 SKP2 SMAD2 SMAD4 SMARCA4 SMARCB1 SMO SOCS1 SOX9 SPOP SRSF2 STAG2 STK11 TET2 TNFAIP3 TP53 TRAF7 TSC1 TSHR U2AF1 VHL WT1

Column: 12014_2018_9180_MOESM2_ESM.xlsx-Vogelstein_Drivers-23Jun2015_HGNC_Symbol
Genes (138): ABL1 ACVR1B AKT1 ALK AMER1 APC AR ARID1A ARID1B ARID2 ASXL1 ATM ATRX AXIN1 B2M BAP1 BCL2 BCOR BRAF BRCA1 BRCA2 CARD11 CASP8 CBL CCND1 CDC73 CDH1 CDKN2A CDKN2C CEBPA CIC CREBBP CRLF2 CSF1R CTNNB1 CYLD DAXX DNMT1 DNMT3A EGFR EP300 ERBB2 EZH2 FBXW7 FGFR2 FGFR3 FLT3 FOXL2 FUBP1 GATA1 GATA2 GATA3 GNA11 GNAQ GNAS H3-3A H3C2 HNF1A HRAS IDH1 IDH2 IKZF1 JAK1 JAK2 JAK3 KDM5C KDM6A KIT KLF4 KMT2C KMT2D KRAS LMO1 MAP2K1 MAP2K4 MAP3K1 MDM2 MDM4 MED12 MEN1 MET MLH1 MPL MSH2 MSH6 MYC MYCL MYCN MYD88 NCOA3 NCOR1 NF1 NF2 NFE2L2 NKX2-1 NOTCH1 NOTCH2 NPM1 NRAS PAX5 PBRM1 PDGFRA PHF6 PIK3CA PIK3R1 PPP2R1A PRDM1 PTCH1 PTEN PTPN11 RB1 RET RNF43 RUNX1 SETBP1 SETD2 SF3B1 SKP2 SMAD2 SMAD4 SMARCA4 SMARCB1 SMO SOCS1 SOX9 SPOP SRSF2 STAG2 STK11 TET2 TNFAIP3 TP53 TRAF7 TSC1 TSHR U2AF1 VHL WT1

Column: 12014_2018_9180_MOESM2_ESM.xlsx-Davoli_TSGs_OGs-Davoli_SupplTable_S7A_Tumor_Suppressor_Genes_TSG_Manual_Top1000
Genes (993): AADACL3 AAMP ABCA10 ABCA5 ABCB6 ABHD16A ABL2 ABRAXAS1 ABTB3 ACADVL ACBD4 ACIN1 ACOT4 ACSM3 ACSS3 ACVR1B ACVR2A ACY1 ADAM23 ADAM33 ADAMTS19 ADAMTS20 ADNP ADNP2 ADPGK AFDN AFF4 AJUBA AKIP1 AKR1C2 ALB ALDOB ALPL AMBRA1 AMER1 AMOT AMOTL1 AMY2A ANAPC4 ANKIB1 ANKRD12 ANKRD44 ANKRD46 ANO3 ANXA7 AOAH AP4E1 AP4M1 APC APEX1 API5 APPBP2 AQP2 ARAF ARAP2 ARAP3 ARFGAP3 ARHGAP12 ARHGAP26 ARHGAP27 ARHGAP33 ARHGAP35 ARHGAP5 ARHGEF25 ARHGEF6 ARID1A ARID1B ARID2 ARID4B ARID5B ARL6IP4 ARPP21 ARRDC3 ASH1L ASXL1 ASXL2 ATAD2 ATF7IP ATG14 ATG5 ATM ATP11C ATP8B4 ATR ATRNL1 ATRX AXIN1 B2M B3GNT5 BABAM2 BAG6 BAP1 BAX BAZ2B BCL10 BCL7C BCL9 BCOR BCORL1 BICRA BIN2 BIRC6 BLMH BLTP3B BMF BMP5 BMPR2 BRCA1 BRCA2 BRCC3 BRD7 BRMS1 BRSK1 BRWD1 BRWD3 BTAF1 BTBD7 BTG3 C10orf88 C14orf93 C16orf86 C1QA C1orf53 C2CD5 C8orf34 CABYR CACNA1H CACNB4 CACUL1 CAMTA2 CARMIL2 CASC3 CASK CASP8 CASZ1 CBFB CBLN3 CCAR1 CCAR2 CCBE1 CCDC120 CCDC15 CCDC171 CCDC18 CCDC30 CCDC38 CCDC39 CCDC88A CCDC9B CCL8 CCND3 CCNQ CCPG1 CD1D CD300A CD58 CDC25A CDC27 CDC50A CDC73 CDH1 CDH24 CDH7 CDK12 CDK17 CDKN1A CDKN1B CDKN2A CDKN2C CEBPA CEL CEP128 CEP162 CEP290 CERK CERS3 CFAP418 CFAP47 CFAP70 CFHR4 CFI CHD2 CHD3 CHD8 CHD9 CHLSN CHPF2 CHRDL1 CIC CLASP2 CLCN5 CLGN CLSPN CMAS CMPK1 CMTR2 CNGA2 CNIH1 CNOT1 CNOT3 CNOT6 CNTLN COL11A1 COL4A2 COL8A2 COL9A2 COPG2 COPS4 COQ9 CPB1 CPEB2 CPEB4 CR1 CREBBP CRISPLD1 CSDE1 CSMD3 CSNK2A1 CTCF CTCFL CTDNEP1 CTH CTNNA1 CTNND1 CTSF CTSK CUL1 CUL2 CUL3 CUX1 CXorf58 CYBRD1 CYLD CYP8B1 DAAM1 DACH1 DALRD3 DAZAP1 DCHS1 DCT DDO DDX3X DDX4 DDX5 DEFB113 DEFB115 DEFB123 DENND4A DENND6A DEPDC5 DHX15 DIP2C DLG1 DMWD DMXL2 DNAJB13 DNAJC1 DNAJC11 DNER DNM1L DNMT3A DOCK11 DOCK6 DOP1A DPY19L4 DST DUSP16 DYNC1LI2 DYRK1A E2F5 E2F8 EBF2 EEF1A1 EGFL6 EIF2AK3 EIF3J EIF4ENIF1 EIF5A2 ELF1 ELF3 ELOA EME1 EMG1 EML4 EML5 ENO2 EOMES EP300 EPB41L4A EPG5 EPHA2 EPHA5 ERBIN ERO1B ERRFI1 ESRP1 ETV3 EXO5 FAM135A FAM153A FAM222B FAM53C FANCM FAS FAT1 FBXL17 FBXL19 FBXL3 FBXO34 FBXW7 FEZ2 FGB FGFBP1 FHIP1B FIBP FIP1L1 FN1 FN3KRP FOSL2 FOXA1 FOXE3 FOXQ1 FREY1 FSIP2 FUBP1 FUNDC1 FXR1 GALR3 GAPVD1 GATA3 GBE1 GCC2 GDPD3 GGCT GGNBP2 GIGYF2 GJB1 GLT8D1 GNA13 GNB4 GNG2 GNPTAB GOLIM4 GPATCH8 GPM6A GPR137B GPR141 GPR174 GPR88 GPRASP1 GPS2 GPSM2 GRPEL2 GRXCR1 GSE1 GSK3B GTF3C6 GUSB HAS2 HAUS8 HDAC2 HECA HECTD1 HEPACAM HEPACAM2 HERC1 HERC4 HGF HIGD2A HLA-A HLA-B HLA-DRB1 HMCN1 HNF1A HNRNPD HNRNPDL HNRNPUL2 HOXD9 HPR HPS1 HPSE2 HS6ST1 HSP90AB1 IAH1 ID3 IDH2 IFNGR1 IFNGR2 IGFN1 IGSF1 IK IL25 IL32 ING1 ING5 INO80 INO80E INPP4A INPP4B INPPL1 INTS13 INTS4 INTS8 IRF2 IRF2BP1 IRF2BP2 IRF6 ISY1 ITFG1 ITPR2 ITSN1 IVNS1ABP IWS1 JAK1 JMJD1C JOSD1 JUN KANSL1 KANSL1L KAT6A KAT6B KBTBD4 KBTBD7 KCNIP2 KCNIP4 KCNJ9 KCNT2 KDELR3 KDM3A KDM3B KDM5C KDM6A KEAP1 KHDC4 KHSRP KIRREL1 KLHDC8B KLHL8 KLRC2 KLRG1 KMT2A KMT2B KMT2C KMT2D KMT2E KPLCE KRT222 KRTAP19-2 KRTAP4-6 KRTAP9-8 LAMA2 LAMTOR4 LANCL3 LARP1 LARP4B LARP7 LCE5A LDB1 LEMD2 LETM2 LIMCH1 LIN28B LMBRD2 LNX2 LONRF2 LPAR3 LRBA LRFN4 LRIG3 LRPPRC LUC7L2 LUC7L3 MAGED1 MAGEE2 MALT1 MANEA MAP2K4 MAP3K1 MAP3K13 MAP3K4 MAP4K3 MAP4K4 MAP4K5 MAP7D1 MAP7D2 MARCHF8 MARCKSL1 MARF1 MARK2 MAST2 MAZ MBD1 MBD6 MBNL1 MCM7 MCPH1 MCRS1 MDFIC MED1 MED23 MED6 MEDAG MEF2B MEN1 METTL1 MFAP1 MFRP MFSD8 MGA MGAT2 MGAT4C MGAT5 MIB1 MICAL1 MICU3 MKI67 MKRN1 MLF1 MLH1 MLLT10 MMP10 MOAP1 MORC4 MPZ MRPL24 MRPS31 MRTFA MRTFB MSH2 MSL3 MSX1 MTFR1L MTO1 MTRES1 MTX1 MXRA8 MYB MYBL1 MYCN MYEF2 MYG1 MYO1B MYO6 NAA15 NAA25 NAMPT NCAPH2 NCOA2 NCOR1 NCOR2 NDUFA8 NDUFC2 NECAB1 NEK9 NELL1 NELL2 NEUROD2 NEUROD6 NEXN NF1 NF2 NFATC4 NFE2 NFE2L3 NFKB2 NIPA2 NIPBL NIT1 NKAIN4 NKX6-1 NLRC5 NME5 NOTCH1 NOTCH2 NOTCH3 NPM1 NR3C1 NR6A1 NRBP2 NRIP1 NRK NRP2 NRXN2 NSD1 NTRK2 NUCKS1 NUDT19 NUP205 NUP98 OBI1 OBSL1 OCIAD2 ODF1 OR2T35 OR4F5 OR7C1 P3H3 PABPC3 PADI2 PAFAH1B2 PAN3 PAQR3 PARD3B PARP2 PAWR PAX2 PBRM1 PCBP2 PCDH7 PCNX1 PDE6A PDS5B PEX1 PEX2 PHACTR4 PHAF1 PHC3 PHEX PHF14 PHF20L1 PHF6 PHGDH PIGB PIGH PIK3R1 PIK3R3 PIM2 PIP4P2 PKD2 PKN2 PKP4 PLA2G15 PLCB3 PLCL1 PLEKHA6 PLEKHM3 PLK1 PLK2 PNISR POFUT4 POGLUT1 POGZ POLA2 POLD3 POLDIP3 PPFIA4 PPM1D PPP1R13B PPP1R1B PPP1R21 PPP1R3C PPP1R3D PPP3CC PPP4R1 PPP6R1 PRB3 PRDM5 PRDX1 PRDX3 PRIM1 PRKAR1A PRKCD PRKCE PRKRA PRMT2IP PRPF38B PRPF40A PRRC2C PSCA PSIP1 PSKH1 PSTPIP1 PTCH1 PTEN PTN PTPN12 PTPN3 PTPRK PUS7 PXK PXMP2 PYCARD PYGO2 QSER1 R3HCC1L RABL6 RAD21 RAD9B RALGAPA1 RANBP3L RAPGEF6 RASA1 RASA2 RASAL2 RASSF7 RAVER1 RB1 RBBP6 RBFOX2 RBM10 RBM15 RBM15B RBM26 RBM27 RBM46 RBM47 RBM5 RBMX RC3H2 RCOR1 RECK RERE RFX7 RGPD4 RGS12 RGS22 RHBDL3 RHOXF2 RIC3 RIC8B RIMS1 RIMS2 RMDN3 RNASEH2B RNF103 RNF111 RNF217 RNF43 RNMT RPL18 RPL22 RPL5 RPS6KA3 RPS6KB1 RPTN RSRC1 RTF1 RTF2 RTL6 RTN3 RTN4IP1 RUFY2 RUNDC1 RUNX1 RXRB RXRG SAMD4A SAMHD1 SAV1 SBNO1 SCAF1 SCAF11 SCAF4 SCAF8 SCHIP1 SCRN3 SDC4 SEC22A SEC63 SEL1L SELP SENP3 SENP6 SENP7 SENP8 SESTD1 SETD2 SETDB2 SF1 SFPQ SGMS2 SH3PXD2A SHANK1 SIK3 SIN3A SLC10A3 SLC16A10 SLC23A2 SLC25A51 SLC26A7 SLC30A1 SLC35B2 SLC35F1 SLC4A4 SLC4A7 SLC6A14 SLC7A13 SLC9A1 SLC9A9 SLK SLTM SMAD2 SMAD4 SMAD7 SMARCA1 SMARCA4 SMARCB1 SMARCD2 SMC4 SMG1 SMURF2 SNAP29 SNAPC1 SNRPN SOX21 SOX9 SP3 SPAG11A SPAG4 SPATA17 SPATA6 SPCS1 SPEN SPRED1 SPRED2 SPSB2 SPTAN1 SPTY2D1 SRPX2 SRSF1 SRSF11 ST8SIA6 STAG2 STAU2 STEAP1B STIL STIP1 STK11 STK38 STK4 STX5 STX7 STXBP2 SUCNR1 SUFU SULT1C3 SUPT6H SUZ12 SWAP70 SYCP2 TAB3 TACR1 TAF15 TAF1B TAF3 TAFA1 TAOK1 TBC1D10C TBC1D19 TBKBP1 TBL1XR1 TBR1 TBX3 TCERG1 TCF12 TCF4 TCF7L2 TEAD1 TENT2 TESMIN TET2 TEX11 TEX26 TFAM TFDP2 TFG TGFBR2 TGIF1 THRAP3 THUMPD3 TIGD4 TIGD7 TINAG TKTL1 TLCD3B TLR9 TM9SF3 TMCO2 TMED10 TMEM121B TMEM131 TMEM165 TMEM63A TMEM70 TMPO TMTC3 TNFRSF18 TNIK TNPO1 TNRC18 TNRC6A TNRC6B TOB1 TOP1 TOP2B TOR1AIP1 TP53 TP53BP1 TPX2 TRAF3 TRAPPC8 TRDN TREH TRIM59 TRIM72 TRIP12 TRIP13 TSC2 TSG101 TSGA10 TSPYL2 TTK TTPAL TTYH1 TYRP1 UBE2T UBN2 UBR5 UBXN2B UGT2A2 UNC13C UNCX UPF3B USP15 USP26 USP28 USP29 USP6 USP9X UTY VAMP1 VEGFB VHL VPS13A VSTM2A WAC WBP1 WDR33 WDR47 WHR1 WNT1 WNT16 WT1 WWC1 WWC2 WWP1 YBX2 YEATS4 YLPM1 YPEL2 YTHDC1 YWHAE ZBTB11 ZBTB18 ZBTB20 ZBTB44 ZC3H13 ZC3H18 ZDHHC13 ZFHX3 ZFP36L1 ZFP36L2 ZFX ZFY ZFYVE9 ZMAT1 ZMYM2 ZMYM3 ZMYM4 ZMYM6 ZNF12 ZNF142 ZNF146 ZNF222 ZNF225 ZNF234 ZNF292 ZNF318 ZNF319 ZNF395 ZNF451 ZNF492 ZNF568 ZNF608 ZNF654 ZNF658 ZNF687 ZNF717 ZNF750 ZNF763 ZNF768 ZNRF3 ZSWIM8
